Paper: PMC4657224
Gene lists read by software from the paper's tables and supplementary files (Rummagene). Names were converted to human gene symbols, whatever the organism studied; row order is not kept.

Column: 13287_2015_Article_216.nxml--CD_marker; 13287_2015_Article_216.nxml--GMean
Caption: in different groups (control and test). Data are shown in the Tables 2 and **3**  Percent of mean fluorescence intensityCD73CD90CD105CD 106CD34CD44CD166HLADR
Genes (5): NT5E THY1 CD44 ALCAM CD34
